Gene lists read by software from the paper's tables and supplementary files (Rummagene). Names were converted to human gene symbols, whatever the organism studied; row order is not kept.

Genes (54): APOA4 HBG1 PCYOX1 IGFALS CFB SERPINF2 SERPINF1 S100A9 HP SERPINC1 S100A8 ITIH3 SERPINA1 FGA MBL2 SERPINA6 SERPIND1 C8G SERPINA4 LCP1 SLC4A1 APOB HBA1 TNC CP APOC2 LPA FN1 KRT10 VCAM1 APOA1 CD5L CLEC3B ITIH1 VTN GSN C9 SERPINA7 SHBG ITIH2 C4A AZGP1 HRG KRT2 TTR C2 PGLYRP2 KNG1 LGALS3BP IGLL5 ITIH4 HBB TFRC PZP
Column: mmr-22-05-3607.nxml--Gene_name
Caption: and +Treatment groups, respectively, compared with those in the control group (Tables II and **III**)  Differentially expressed proteins identified between +Treatment samples and control samples using isobaric tags for relative and absolute quantitation technologyHBBIGLL5HBA1S100A8IGHG1SLC4A1S100A9CD5LIGHMIGKCLPAPZPFN1C2IGFALSVCAM1LCP1TNCLGALS3BPSERPINF2SERPINF1PCYOX1CFBKRT10C8GCLEC3BTFRCKRT2ITIH3VTNITIH2FGASERPINA4ITIH4C4AAZGP1APOBSERPINA6SHBGC9HBG1MBL2APOC2APOA1KNG1CPGSNTTRHRGSERPINA7APOA4SERPINC1SERPINA1ITIH1PGLYRP2SERPIND1HP

Paper: PMC7533450
